Paper: PMC8863179
Gene lists read by software from the paper's tables and supplementary files (Rummagene). Names were converted to human gene symbols, whatever the organism studied; row order is not kept.

Column: Table_1.XLSX-Table_S1-Unnamed_1
Caption: Click here for additional data file
Genes (328): ABCB1, ABI3, ABTB3, ACAN, ACTC1, ACTN3, ADA, ADAMTS10, ADAMTS15, ADAMTS9, ADCY5, ADRA1B, AFF2, AKAP5, AKNA, ANGPT4, ANK3, ANKFN1, APBB3, APOBEC3G, APOC1, ARHGEF19, ARL14, ARL15, ASB9, ASIC3, ASIP, ATOH8, BAMBI, BEND5, BMF, BTN3A1, BTN3A3, C11orf21, C1QTNF6, C1QTNF7, C1orf54, C3AR1, CABCOCO1, CACNA1G, CACNG7, CALCRL, CAMK1G, CARMIL2, CASTOR1, CCDC102B, CCDC28B, CCDC85A, CCDC89, CCN4, CCNG2, CCR1, CEND1, CHAC1, CHL1, CHRM4, CHRNA9, CLXN, CMTM8, COL14A1, COL19A1, COL3A1, COL9A2, CPNE5, CPXM1, CSRNP3, CXCL1, CXCL6, CXXC5, CYYR1, DACH1, DCHS1, DEPP1, DEPTOR, DGAT2, DIO2, DIO3, DKK1, DKKL1, DLX1, DLX2, DLX3, DLX5, DLX6, DNAJC12, DNAJC22, DOK2, DUSP2, EFNB3, EFR3B, EGLN3, ELFN2, ELN, EPHA3, EPHA7, EPHB3, ESPNL, EXOC3L1, EYA2, F7, FAIM2, FCGR2A, FGFR2, FGFR3, FIGNL2, FLRT1, FNDC5, FOXF2, FOXO6, FRAT1, FRMD7, GALNTL6, GASK1B, GATA2, GATA3, GBP2, GLI1, GLIS1, GNG2, GPC2, GPR132, GPR137C, GPR85, GPRC5B, GPRIN3, GREM2, GRHL3, GULP1, HAAO, HCAR1, HES1, HEY1, HIP1, HMGN3, HNMT, HOATZ, HOGA1, HTR2B, ID1, ID2, ID3, IFI44L, IFITM10, IGDCC3, IL21R, IL2RB, INSC, INTS6L, IP6K3, JAK3, JAKMIP2, KAZALD1, KBTBD7, KCND1, KCNF1, KCNMB4, KIAA0040, KIAA1755, KIT, KLHDC7B, KLHL38, KRT18, LASP1NB, LCTL, LFNG, LIMD2, LIN7B, LOC728392, LPAR4, LRRC4, LRRTM2, LTK, LXN, LYPD1, MAB21L2, MAF, MAFB, MAP2K6, MARCKSL1, MBOAT1, MCF2L, MCHR1, MDFI, MDH1B, MFAP4, MMP13, MNS1, MSI1, MSX1, MSX2, MTMR11, MYLIP, MYOZ1, MYOZ3, MYRF, N4BP2, NAP1L3, NCCRP1, NDRG2, NEBL, NECAB1, NEURL2, NFKBIA, NKD1, NLGN3, NOG, NOTUM, NYAP1, ODAPH, OGDHL, OMD, PALMD, PANX3, PBX1, PCYT1B, PDCD4, PDE1A, PDGFRB, PGBD5, PGF, PHOSPHO1, PIK3R3, PITX2, PJVK, PLAC8, PLEKHA6, PLP1, PNMA3, POSTN, PRND, PRPH2, PRRX2, PRSS35, PTGES, PTGIS, RAB42, RAET1G, RARB, RASD2, RASL11B, RCOR2, RFTN2, RNASEL, RNF112, RPS6KA5, RSPO2, RTN4RL1, SAMD11, SCART1, SCN3A, SCUBE3, SELENBP1, SELENOP, SEMA6D, SESN3, SHF, SIPA1L2, SKIDA1, SLC16A9, SLC25A21, SLC2A12, SLC38A3, SLC45A3, SLITRK6, SMAD6, SMAD7, SMAD9, SMCO2, SMIM43, SNAI1, SNAI2, SOCS2, SOST, SOX4, SOX8, SP6, SP7, SRRM3, SSTR1, SSTR2, ST6GALNAC3, STON1, STRA6, SULT1A1, SULT1C4, SWSAP1, SYNPO, SYTL1, SYTL5, TAMALIN, TBX21, TBX3, TBX4, TIA1, TLR1, TMEM190, TMEM26, TMEM37, TMEM52B, TMEM86A, TMT1A, TPST1, TRAFD1, TRIL, TRIM67, TRO, TRPC3, TRPV4, TSPAN11, TSPAN18, TSPAN32, TSPOAP1, TXNIP, UBE2QL1, UNC5B, VAMP1, VASH2, VAT1L, VCAM1, WNT10B, YPEL4, ZCCHC12, ZNF385B, ZNF423, ZNF467, ZNF488, ZNF608, ZNF711

Column: Table_1.XLSX-Table_S1-Unnamed_7
Caption: Click here for additional data file
Genes (218): ABCA3, ACP7, ADAM15, ADGRG6, AFAP1L1, AK4, ALS2CL, AMZ1, ANGPTL4, ANO1, ANXA3, AOX1, APBA2, AREG, ARHGAP22, ASB5, ATP10A, ATP8B1, BAIAP2L1, BCAR3, BCL2A1, BCL2L1, BCL7A, BEND7, BICD2, BRI3BP, C3orf52, CASS4, CAV1, CAVIN1, CAVIN4, CD22, CDCP1, CDKL2, CEMIP, CEP170B, CHRM3, CHST2, CLDN1, CLTB, COL8A1, CORO2B, CPNE7, CRYM, CTSB, DBNDD1, DDIT4L, DSCAM, DSG2, DSP, DUSP26, DUSP4, DUSP6, ECE1, EGR1, EPN1, EREG, ERO1A, ESM1, FAM124A, FICD, FLOT2, FN3K, FNBP1, FOLR3, FOSB, FOSL1, GALNT6, GCSAM, GDF6, GLTP, GNA11, GPC1, GPR3, GRM7, GXYLT1, H2BC11, HAPLN1, HBEGF, HES4, ICMT, IDO1, IER2, IL12A, IL13RA2, IL17RE, INA, ITPR3, ITPRIP, KCNB1, KCNJ2, KCNJ6, KCTD4, KIAA0319, KIF1C, KLF5, KLF6, KRT34, LAMC2, LATS2, LIMS2, LIPH, LRRC2, MACIR, MAFF, MARCHF2, MARCHF4, MBP, MCRIP2, MCTP1, MESD, MFAP5, MGLL, MTSS1, MYEF2, MYPN, NCLN, NFASC, NHSL3, NOCT, NOXO1, NPAS2, NPR3, NPTX1, NR4A1, NRG1, NRG2, NTN4, NTSR1, OGFR, OGFRL1, OSBP2, OXTR, PALM2AKAP2, PAPPA, PAQR5, PARD3B, PDE1C, PERP, PGAP6, PKN1, PLA2G15, PLD5, PLD6, PLEC, PLEKHM2, PODXL, POM121C, PPARG, PRDX4, PRKAA2, PRXL2B, PTPRB, PVR, RAMP1, RAP1GAP2, RAPGEF1, RASSF7, REEP2, RHOB, RND3, RNPEPL1, RSPO3, RUBCN, SCIN, SCN3B, SCN4B, SCN8A, SELPLG, SERPINB2, SERPINB7, SERPINE1, SETD7, SGMS2, SH2D5, SHANK2, SHISA9, SIGLEC15, SIK1, SLC14A1, SLC16A6, SLC38A5, SLC9A7, SLCO4A1, SORBS2, SQOR, ST8SIA2, STC1, STXBP6, SYNGR2, SYT16, SYT7, TAC1, TBC1D2, TCF21, TENM2, TFPI2, TGM2, THBD, THSD1, TLE5, TMCC3, TMEM51, TMTC1, TNFRSF11B, TOR4A, TPM4, TRIM54, TRIM55, TTC39A, TTLL11, VGF, VOPP1, ZFP92, ZNF219, ZNF367, ZNF468, ZNF578
